Paper: PMC4311427 (part 2 of 2)
Gene lists read by software from the paper's tables and supplementary files (Rummagene). Names were converted to human gene symbols, whatever the organism studied; row order is not kept.

Column: 12864_2014_1200_MOESM2_ESM.xlsx-CL_annotation-KO_Name
Genes (1372): A4GALT, AAAS, AASS, ABAT, ABCA3, ABCB10, ABCB4, ABCB6, ABCB7, ABCB8, ABCC1, ABCC2, ABCC4, ABCE1, ABCF1, ABCF2, ABCF3, ABCG1, ABCG4, ABHD11, ABHD12, ABHD2, ABHD4, ABL1, ABLIM1, ABTB2, ACAA2, ACACA, ACADSB, ACADVL, ACHE, ACLY, ACP1, ACTL6B, ACY1, ADAM10, ADAM33, ADCY2, ADCY8, ADCY9, ADHFE1, AFF2, AGFG1, AGL, AGXT, AGXT2, AIMP2, AKAP1, AKAP10, AKAP13, AKT1, ALDH7A1, ALG1, ALG10, ALG11, ALG12, ALG13, ALG14, ALG2, ALG3, ALG5, ALG6, ALG8, ALG9, ALK, ALKBH1, ALKBH4, ALKBH6, ALKBH7, ALKBH8, ALS2, AMPH, ANAPC11, ANAPC5, ANPEP, ANXA5, AP1B1, AP1G1, AP2M1, AP2S1, AP3D1, APC, APC2, APEX1, APEX2, APTX, AQR, ARF4, ARF6, ARFGAP1, ARFRP1, ARID2, ARIH1, ARIH2, ARL1, ARL3, ARL5A, ARL8B, ARNT, ARPC2, ARPC4, ARPC5, ARRB1, ARSB, ARX, ASAH2, ASH1L, ASPG, ASTL, ATF6, ATG12, ATG3, ATG5, ATG7, ATOH8, ATP13A1, ATP1B1, ATP2A1, ATP2A2, ATP6AP1, ATR, ATRX, ATXN7L3, AUH, AURKA, AXIN1, B3GALT1, B3GALT6, B3GAT3, B4GALT1, B4GALT7, BAG4, BCAS2, BCR, BET1, BIRC5, BMP7, BMPR2, BMS1, BNIP1, BNIP3, BRAP, BRD2, BRD8, BRPF1, BTBD7, BTBD9, BTD, BUB1, BUB3, C1GALT1, C1QBP, CAD, CALCR, CALR, CAMK1, CAMK2B, CAMKK2, CANT1, CANX, CAPN15, CASK, CASP7, CBL, CBLL1, CCDC12, CCNA2, CCNB1, CCNE1, CCNH, CCNT1, CCS, CCT2, CCT4, CCT5, CCT6A, CCT7, CCT8, CD109, CDC20, CDC37, CDC45, CDC6, CDC7, CDC73, CDH1, CDIPT, CDK10, CDK13, CDK2, CDK4, CDK5, CDK5R1, CDK7, CDK9, CDKAL1, CDKN2A, CDO1, CDT1, CELSR1, CENPE, CES1, CETN1, CFL1, CHAF1A, CHAF1B, CHD1, CHD7, CHEK1, CHEK2, CHERP, CHMP2A, CHRD, CHSY1, CIT, CKS1B, CLASRP, CLCN2, CLCN3, CLCN7, CLK1, CLNS1A, CLTC, CNBP, CNDP2, CNOT10, COASY, COPA, COQ2, COQ3, COQ5, COQ6, COQ7, CORIN, COX10, COX11, COX15, COX5B, COX6A1, COX6B1, COX6C, COX7A1, COX7C, COX8A, COXFA4, CPA1, CPA2, CPA4, CPAP, CPD, CPM, CPT2, CPVL, CRBN, CREB3, CRHR2, CROT, CRYAB, CRYL1, CSAD, CSK, CSNK1E, CSTF1, CTNNB1, CTNNBL1, CTNS, CTR9, CTRB1, CTRC, CTSB, CTSD, CTSF, CTSH, CTSK, CTSL, CUBN, CUL2, CUL3, CUL5, CWC15, CWC27, CYB561, CYCS, CYP8B1, DAG1, DAXX, DCAF10, DCAF11, DCAF12, DCAF13, DCAF15, DCAF8, DCLK1, DCP1B, DCP2, DCTN1, DCTN2, DCTN3, DCTN5, DCTN6, DDA1, DDB1, DDC, DDI1, DDO, DDX1, DDX17, DEGS1, DERL1, DET1, DFFB, DGAT1, DGAT2, DHDH, DHODH, DHRS4, DHX16, DHX35, DHX9, DIAPH1, DLG1, DNA2, DNAJA1, DNAJA2, DNAJA3, DNAJB11, DNAJB12, DNAJB4, DNAJB5, DNAJC11, DNAJC13, DNAJC14, DNAJC16, DNAJC17, DNAJC19, DNAJC2, DNAJC3, DNAJC5, DNAJC7, DNAJC8, DNAJC9, DNASE2, DNM1, DNMBP, DPAGT1, DPM1, DPM3, DPP4, DPP9, DPY30, DUS1L, DUS2, DUS3L, DUS4L, DVL1, ECH1, ECHS1, ECI1, ECI2, ECPAS, EDC3, EDC4, EDEM2, EDEM3, EDF1, EED, EEF1A1, EEF1B2, EEF1D, EEF1G, EEF2, EFTUD2, EGR3, EHD3, EI24, EIF1AD, EIF2A, EIF2AK3, EIF2AK4, EIF2B1, EIF2B2, EIF2B3, EIF2B4, EIF2B5, EIF2D, EIF2S1, EIF2S2, EIF2S3, EIF3A, EIF3B, EIF3C, EIF3D, EIF3F, EIF3G, EIF3H, EIF3I, EIF3K, EIF3L, EIF3M, EIF4B, EIF4E, EIF4G1, EIF5, EIF5A, EIF5B, EIF6, ELL, ELOB, ELOC, ELOVL1, ELOVL7, ELP2, ELP4, ENDOG, ENPEP, EP400, EPRS1, ERN1, ERO1A, ERP29, ESS2, EXO1, EXT1, EXT2, EXTL3, EYA1, F11, FABP7, FAHD1, FANCD2, FANCI, FANCM, FASN, FBXL15, FBXL16, FBXL4, FBXL6, FBXL7, FBXO11, FBXO28, FBXO33, FBXO39, FBXO42, FBXO45, FBXO9, FBXW5, FEM1B, FGFR2, FGFR3, FHL2, FKBP14, FKBP1A, FKBP6, FKBP8, FLAD1, FLI1, FLNA, FMN2, FNTA, FNTB, FOXO1, FRA10AC1, FRG1, FRS2, FTH1, FUBP1, FUCA1, FUT8, GABPA, GABPB1, GADD45A, GAK, GANAB, GART, GCLC, GCLM, GFI1, GGCT, GGH, GGPS1, GINS3, GIT1, GLA, GLI1, GLIS2, GLYCTK, GMNN, GNA12, GNAQ, GNAS, GNB1, GNB5, GNG13, GNMT, GNPAT, GNRHR, GNS, GOT1, GOT2, GPAA1, GPATCH1, GPC6, GPD1, GPHN, GPKOW, GPLD1, GPS2, GPSM2, GRB2, GRHPR, GRIK2, GSK3B, GSN, GTF3C1, GTPBP4, GYS1, H2BC21, HACL1, HADHA, HADHB, HASPIN, HAUS6, HBS1L, HCN2, HDAC11, HDAC3, HDAC8, HECTD1, HECW2, HERC2, HERC4, HGSNAT, HHEX, HIBCH, HIF1A, HIP1, HLCS, HLF, HM13, HMGB1, HMGXB4, HNRNPA2B1, HNRNPK, HOMER1, HOOK3, HOXA7, HS2ST1, HS6ST1, HSD17B10, HSD17B4, HSD17B8, HSPB1, HSPG2, HTATSF1, HTR7, HTT, HUS1, HYOU1, ID1, IDS, IGF2R, ILF2, ILK, IMP3, IMP4, ING3, ING5, INO80D, INPP1, INPP4A, INSR, INTS1, INTS10, INTS12, INTS2, INTS3, INTS4, INTS5, INTS7, INTS8, INTS9, IPPK, IRS1, ISY1, ITGB1, ITPA, ITPR1, JAK2, JMJD6, JUN, KCNA1, KCNB2, KCNJ12, KCNJ14, KCNK1, KCNMA1, KCNT1, KHK, KIFC1, KIN, KLC1, KLF5, KLHL10, KLHL17, KLHL18, KLKB1, KMT2A, KMT2C, KMT2E, KMT5A, KPNA2, KPNB1, KRI1, KRR1, KTI12, LAMB1, LAMC1, LAMTOR5, LARP7, LCT, LDB1, LDLR, LEMD3, LEO1, LGR6, LHCGR, LIG1, LIG3, LIMK1, LIPA, LIPF, LIPT1, LLGL1, LMLN, LMNB1, LPL, LRP2, LSG1, LSM1, LSM2, LSM3, LSM4, LSM5, LSM6, LSM7, LSM8, LYPLA2, LYZ, MAGOH, MAK16, MAP9, MAPK8, MAPKAPK2, MARK1, MAU2, MAX, MBD2, MBNL1, MBOAT7, MBTPS1, MBTPS2, MCAT, MCM10, MCM2, MCM3, MCM6, MCOLN2, MDH1, MDH2, MED1, MED11, MED12, MED13, MED15, MED16, MED17, MED18, MED20, MED23, MED24, MED25, MED26, MED27, MED28, MED29, MED4, MED6, MED7, MED8, MEP1B, METTL16, METTL3, MFAP1, MGAT1, MGAT2, MGAT3, MIB1, MINK1, MIOX, MLH1, MLST8, MLX, MMEL1, MMP14, MMP17, MNAT1, MOGS, MPDU1, MPHOSPH10, MPV17, MPV17L, MRE11, MRGBP, MRPL58, MSH2, MSH6, MSL1, MSL2, MT-CO1, MT-CO2, MT-CO3, MT-ND1, MT-ND2, MT-ND5, MTHFD1, MTHFD2, MTOR, MUS81, MUSK, MUTYH, MYB, MYD88, MYL1, MYLK, MYO10, MYO5A, MYO6, NAE1, NAF1, NAGLU, NANP, NCAM1, NCAPD3, NCK1, NDST2, NDUFA1, NDUFA10, NDUFA11, NDUFA12, NDUFA13, NDUFA2, NDUFA5, NDUFA6, NDUFA7, NDUFA8, NDUFA9, NDUFAB1, NDUFB1, NDUFB10, NDUFB11, NDUFB2, NDUFB3, NDUFB5, NDUFB6, NDUFB7, NDUFB8, NDUFB9, NDUFC2, NDUFS1, NDUFS2, NDUFS3, NDUFS4, NDUFS5, NDUFS6, NDUFS7, NDUFS8, NDUFV1, NDUFV2, NEDD1, NEDD8, NF1, NFX1, NFYC, NID1, NIM1K, NIP7, NIT2, NKX2-2, NMD3, NMNAT1, NOB1, NOP2, NOP56, NOP58, NOP9, NOSIP, NPC1, NPC2, NPEPL1, NPEPPS, NRBP1, NRDC, NRF1, NSA2, NSF, NSRP1, NSUN2, NTAN1, NUDT19, NUDT9, NUMBL, NUP107, NUP133, NUP155, NUP160, NUP188, NUP205, NUP37, NUP43, NUP54, NUP58, NUP62, NUP85, NUP88, NUP93, OAZ1, OGG1, OGT, OPN1SW, ORAI1, ORC1, ORC2, ORC3, ORC4, ORC5, OTUB1, OXCT1, PAF1, PAICS, PAIP1, PAK1, PAM, PAN2, PAN3, PAPSS1, PARD3, PARG, PARK7, PAX5, PAX6, PAXBP1, PBK, PBX1, PCF11, PCGF3, PCNA, PCSK2, PCSK5, PCYT1A, PCYT2, PDE6D, PDIA5, PDPK1, PDSS1, PDSS2, PEPD, PER1, PEX1, PEX10, PEX11B, PEX13, PEX16, PEX19, PEX3, PFDN1, PFDN2, PFDN4, PGAM5, PGAP1, PHAX, PHF5A, PHKG1, PHOSPHO2, PIAS1, PIF1, PIGB, PIGF, PIGG, PIGK, PIGL, PIGM, PIGN, PIGO, PIGT, PIGU, PIGV, PIGX, PIN1, PIN4, PITX2, PKLR, PKN1, PLA2G15, PLCG1, PLK1, PLK4, PMS2, PMVK, PNKP, PNN, POFUT3, POLA1, POLA2, POLD1, POLD2, POLD3, POLE, POLE2, POLE3, POLE4, POLG, POLH, POLI, POLQ, POLR1F, POP1, POP5, PPIA, PPIE, PPIF, PPIL1, PPIL3, PPIL4, PPME1, PPP2R3A, PPP4C, PPP4R2, PPP6C, PPWD1, PRCC, PRCP, PRDX5, PRDX6, PRKCSH, PRKD1, PRMT3, PRMT7, PRMT8, PRP4K, PRPF31, PRPF38A, PRPF38B, PRSS16, PRSS8, PSD, PSENEN, PSMA1, PSMA2, PSMA3, PSMA4, PSMA5, PSMA6, PSMA7, PSMB1, PSMB2, PSMB3, PSMB4, PSMB5, PSMB6, PSMB7, PSMD5, PSMD9, PSME3, PSMF1, PSTK, PTAR1, PTCH1, PTDSS1, PTEN, PTGES2, PTGES3, PTH2, PTPN11, PTPRN, PUF60, PUM3, PUS10, PWP1, PXN, QDPR, QKI, QTRT2, RAB10, RAB11A, RAB14, RAB18, RAB1A, RAB21, RAB23, RAB2A, RAB30, RAB32, RAB4B, RAB5C, RAB6A, RAB6B, RAB7A, RABGGTA, RABGGTB, RABL3, RAC1, RAC2, RACK1, RAD50, RAD51, RAD54L2, RAD9A, RAE1, RALA, RALBP1, RAN, RANBP3, RANGAP1, RAP1A, RASA3, RBBP6, RBL1, RBM15, RBM26, RBM4, RBM7, RBSN, RCC1, RCL1, RDH11, RDH12, RDH13, RDH14, RECQL4, RECQL5, REM1, RET, REV1, RFC1, RFT1, RFWD3, RHEB, RHOA, RIBC2, RICTOR, RIOK1, RIOK2, RNASEH2A, RNASEH2B, RNASEH2C, RNF11, RNF111, RNF121, RNF144A, RNF146, RNF20, RNF26, RNF31, RNF5, RNMT, RNPS1, ROBO2, ROS1, RPA3, RPF2, RPH3AL, RPP25, RRM1, RRM2, RRP12, RRP36, RRP8, RRP9, RRS1, RSF1, RTEL1, RTF1, RTTN, RYK, RYR2, SAP18, SARDH, SBK1, SCMH1, SCPEP1, SCRIB, SCRT1, SDC2, SDCCAG8, SDR16C5, SEC24B, SEC61A1, SEC63, SELENOI, SEMA3B, SENP1, SENP7, SEPSECS, SERBP1, SERGEF, SETMAR, SF1, SF3B6, SFI1, SGCB, SGF29, SGSH, SHANK2, SHPRH, SHQ1, SIAH1, SIN3A, SIX1, SLC16A10, SLC17A5, SLC17A9, SLC1A2, SLC25A26, SLC25A42, SLC25A46, SLC26A11, SLC35A2, SLC35B1, SLC35E1, SLC35F5, SLC35H1, SLC38A10, SLC52A3, SLC6A1, SLC6A3, SLC7A4, SLC7A6, SLIT2, SLK, SLU7, SMAD4, SMARCAD1, SMARCE1, SMC1A, SMC2, SMC4, SMG1, SMO, SMPD2, SMPD4, SMS, SMU1, SMUG1, SNAP23, SNAP29, SNAPC3, SNIP1, SNRPA1, SNRPB2, SNRPC, SOD1, SOD2, SOX17, SP9, SPAST, SPCS1, SPDEF, SPG21, SPG7, SPOP, SPPL3, SPR, SPTA1, SPTB, SRCAP, SREK1, SRP14, SRP19, SRP68, SRP72, SRP9, SRPRA, SRSF2, SRSF7, SRXN1, SSR1, SSR2, SSR3, SSR4, SSRP1, SSU72, ST13, STAM, STAT5B, STIP1, STK16, STK36, STMN1, STX16, STX17, STX18, STX1A, STX5, STX6, STX7, STX8, STXBP5, SUFU, SUGP1, SUPT7L, SURF1, SUZ12, SV2A, SVIL, SVIP, SYF2, SYMPK, SYT1, TADA2B, TAF1, TAF10, TAF11, TAF12, TAF2, TAF3, TAF4, TAF5, TAF6, TAF7, TAF8, TASP1, TAT, TBK1, TBX1, TBX2, TBX20, TDP1, TEC, TFCP2, TFIP11, TGS1, TH, THBS1, THOC1, THOC2, THOC3, THOC5, THOC6, THOC7, TIMELESS, TIPIN, TMA16, TMOD1, TMPRSS11D, TMPRSS15, TMPRSS2, TMPRSS3, TMPRSS5, TMPRSS6, TMPRSS9, TMX3, TNKS, TNNT3, TOB1, TOLLIP, TOMM40, TONSL, TOP1, TOP2A, TOP3A, TOPBP1, TOPORS, TPM1, TPP2, TPR, TRAF4, TRAF6, TRAM1, TRHR, TRIM71, TRIO, TRMT2A, TRRAP, TSC1, TSC2, TSEN2, TSEN34, TSEN54, TSPO, TSR1, TSR2, TSR3, TTBK2, TTF2, TTLL12, TTLL4, TUBB, TUBG1, TWIST1, TYR, U2AF1, U2AF2, U2SURP, UAP1, UBB, UBE2O, UBE2Q1, UBE2V1, UBE3B, UBE3C, UBE4A, UBR2, UBR3, UBR7, UFC1, UFD1, UFM1, UGCG, UMPS, URB1, URM1, USE1, USP1, USP30, USP31, USP34, USP47, UTP11, UTP15, UTP18, UTP20, UTP23, UXS1, VAMP2, VAMP7, VAPA, VAV1, VCL, VDAC2, VHL, VPS28, VPS45, VPS4A, VTI1B, VWF, WAS, WBP1, WDR83, WDTC1, WEE1, WFS1, WIF1, WNT1, WNT6, XBP1, XDH, XPA, XPC, XPO5, XRCC1, XYLT2, YAF2, YJU2B, YKT6, YWHAE, ZBTB7A, ZC3H18, ZFHX4, ZFR, ZMPSTE24, ZW10, ZWILCH
